Paper: PMC9337992
Gene lists read by software from the paper's tables and supplementary files (Rummagene). Names were converted to human gene symbols, whatever the organism studied; row order is not kept.

Column: 41589_2022_1024_MOESM19_ESM.xlsx-Extended_Data_Fig_7b-GENE
Genes (92): ACAA1, ANKMY1, ASAH1, BRAT1, BRPF3, C2CD5, CARD8, CCDC28B, CCNT2, CFAP298, COA1, CRELD1, CUX1, DAG1, DHDDS, DMKN, DNAJB6, DNAJC5, DPH7, DPP7, DRAM2, EIF4E, ENOSF1, EP400, EXOC7, FAM193B, FAM219B, FAXDC2, FBXO38, GALT, GTF2I, HMGN1, IKBKG, ISOC2, KDM6A, KLHL23, LRRC37A3, LTBP4, LUC7L3, MACF1, MAMDC4, MAN2C1, MANBA, MFSD8, MOK, NAP1L4, NDUFS8, NGLY1, NOD1, NSD2, OAT, OGT, PARP6, PCGF3, PDLIM2, PEA15, PGAP3, PISD, PLCD4, PLD3, PLPP5, POMT2, POMZP3, PPM1M, PQBP1, PSMD11, RAD52, RELL2, RNF115, RNFT1, S100A13, SDF2, SERF2, SLC25A19, SLC25A45, SLC3A2, TBC1D31, TOR1AIP1, TSC22D2, TSPAN17, TTC31, TTC38, UBE2Q2, WDPCP, WDR73, ZNF254, ZNF438, ZNF519, ZNF559, ZNF79, ZNG1F, ZSCAN31

Column: 41589_2022_1024_MOESM10_ESM.xlsx-Fig_6b-Unnamed_0
Genes (5): MAVS, MX1, OAS1, RIGI, STING1

Column: 41589_2022_1024_MOESM10_ESM.xlsx-Fig_6c-Unnamed_0
Genes (5): MAVS, MX1, OAS1, STING1, TLR3

Column: 41589_2022_1024_MOESM3_ESM.xlsx-Fig_1c-Unnamed_0
Genes (9): CARM1, PRMT1, PRMT2, PRMT3, PRMT5, PRMT6, PRMT7, PRMT8, PRMT9

Column: 41589_2022_1024_MOESM7_ESM.xlsx-Fig_4c_Left-Unnamed_0
Genes (102): AAAS, ADCY6, ADRM1, AK1, AK3, ALYREF, APRT, ARL6IP1, BOLA2, CANT1, CCNO, CETN2, CLP1, CMPK2, COX17, DDB1, DDB2, DGCR8, DUT, ELOA, ERCC2, ERCC3, ERCC4, ERCC8, FEN1, GMPR2, GSDME, GTF2F1, GTF2H3, GTF2H5, GTF3C5, HCLS1, IMPDH2, LIG1, MPC2, MPG, MRPL40, NCBP2, NELFB, NELFCD, NELFE, NFX1, NME1, NME3, NUDT21, PCNA, PDE4B, PNP, POLA1, POLA2, POLD1, POLE4, POLH, POLL, POLR1C, POLR1H, POLR2A, POLR2C, POLR2D, POLR2F, POLR2G, POLR2H, POLR2I, POLR2J, POLR2K, POLR3C, POM121, PRIM1, RAD51, RAE1, RBX1, REV3L, RFC2, RFC3, RFC4, RFC5, RPA2, RPA3, RRM2B, SAC3D1, SEC61A1, SF3A3, SNAPC4, SRSF6, SSRP1, STX3, SUPT5H, SURF1, TAF10, TAF13, TAF1C, TAF6, TAF9, TARBP2, TK2, TP53, TYMS, UMPS, UPF3B, VPS37B, XPC, ZWINT

Column: 41589_2022_1024_MOESM7_ESM.xlsx-Fig_4c_Left-ensembl_id
Genes (101): AAAS, ADCY6, ADRM1, AK1, AK3, ALYREF, APRT, ARL6IP1, BOLA2B, CANT1, CCNO, CETN2, CLP1, CMPK2, COX17, DDB1, DDB2, DGCR8, DUT, ELOA, ERCC2, ERCC3, ERCC4, ERCC8, FEN1, GMPR2, GSDME, GTF2F1, GTF2H3, GTF2H5, GTF3C5, HCLS1, IMPDH2, LIG1, MPC2, MPG, MRPL40, NCBP2, NELFB, NELFCD, NFX1, NME1, NME3, NUDT21, PCNA, PDE4B, PNP, POLA1, POLA2, POLD1, POLE4, POLH, POLL, POLR1C, POLR1H, POLR2A, POLR2C, POLR2D, POLR2F, POLR2G, POLR2H, POLR2I, POLR2J, POLR2K, POLR3C, POM121, PRIM1, RAD51, RAE1, RBX1, REV3L, RFC2, RFC3, RFC4, RFC5, RPA2, RPA3, RRM2B, SAC3D1, SEC61A1, SF3A3, SNAPC4, SRSF6, SSRP1, STX3, SUPT5H, SURF1, TAF10, TAF13, TAF1C, TAF6, TAF9, TARBP2, TK2, TP53, TYMS, UMPS, UPF3B, VPS37B, XPC, ZWINT

Column: 41589_2022_1024_MOESM7_ESM.xlsx-Fig_4c_Right-Unnamed_0
Genes (82): AAAS, AGO4, ALYREF, BCAP31, CANT1, CLP1, CSTF3, DAD1, DCTN4, DDB1, DGUOK, DUT, ELOA, ERCC3, ERCC4, ERCC5, ERCC8, GTF2A2, GTF2B, GTF2F1, GTF2H1, GTF2H5, HCLS1, HPRT1, ITPA, MPC2, NELFE, NFX1, NME1, NME4, NT5C, NUDT21, NUDT9, PCNA, POLA1, POLB, POLD3, POLE4, POLH, POLL, POLR1C, POLR1D, POLR2D, POLR2E, POLR2G, POLR2H, POLR2J, POLR2K, POLR3C, PRIM1, RAD51, RAE1, RALA, REV3L, RFC2, RFC3, RFC4, RFC5, RNMT, RPA2, RPA3, RRM2B, SDCBP, SEC61A1, SF3A3, SMAD5, SRSF6, SSRP1, STX3, SUPT4H1, SUPT5H, TAF12, TAF9, TK2, TMED2, TP53, TSG101, TYMS, UMPS, USP11, VPS37B, ZNF707

Column: 41589_2022_1024_MOESM7_ESM.xlsx-Fig_4c_Right-ensembl_id
Genes (79): AAAS, AGO4, ALYREF, BCAP31, CANT1, CLP1, CSTF3, DAD1, DCTN4, DDB1, DGUOK, DUT, ELOA, ERCC3, ERCC4, ERCC5, ERCC8, GTF2A2, GTF2B, GTF2F1, GTF2H1, GTF2H5, HCLS1, HPRT1, ITPA, MPC2, NFX1, NME1, NME4, NT5C, NUDT21, NUDT9, PCNA, POLA1, POLB, POLD3, POLE4, POLH, POLL, POLR1C, POLR1D, POLR2D, POLR2E, POLR2G, POLR2H, POLR2J, POLR2K, POLR3C, PRIM1, RAD51, RAE1, RALA, REV3L, RFC2, RFC3, RFC4, RFC5, RNMT, RPA2, RPA3, RRM2B, SDCBP, SEC61A1, SF3A3, SMAD5, SRSF6, SSRP1, STX3, SUPT4H1, SUPT5H, TAF12, TK2, TMED2, TP53, TSG101, TYMS, UMPS, USP11, VPS37B

Column: 41589_2022_1024_MOESM7_ESM.xlsx-Fig_4f-Unnamed_0
Genes (5): GAPDH, IFIH1, IFNA1, MAVS, STING1
